Source: Rummagene, which extracts columns of genes from supplementary tables. Genes are given as human symbols even where the study used another organism, and not in the table's order.

Genes (7): BAX, BIRC5, CCNA1, CCND1, CDKN1A, HMBS, TBP
Column: biomedicines-12-01359.nxml-Table_1-Gene

Paper: PMC11201379
